Paper: PMC10564658 (part 1 of 2)
Source: Rummagene, which extracts columns of genes from supplementary tables. Genes are given as human symbols even where the study used another organism, and not in the table's order.

Column: 401_2023_2630_MOESM2_ESM.xlsx-PM_hIPSCalignment-Unnamed_3
Caption: Supplementary file2 (XLSX 3302 KB)
Genes (2343): UBXN6, NUDT21, BROX, GBF1, SNX12, MMP14, LAMTOR5, NPLOC4, TBC1D9B, MRPS18A, RPS4Y1, GSDME, LARP6, CAPN5, SF3A1, TAB1, SERPINB6, FLNB, PITPNA, GYG1, ABLIM1, MYADM, WDR7, SCAF8, PDIA4, PSAP, ABHD10, PKIG, POLB, DHX40, MOGS, PSMB1, RPS5, EIF3L, DCPH1, DDOST, DHRS7, CASTOR2, GOT2, PRR36, GOLGA2, EIF2S1, MAPK14, MARS1, PSME3, EIF3F, PLCL1, GAPVD1, BBS9, AARS2, AIMP2, LRRFIP1, CMTR1, RPS3A, IFT122, PPP1R14B, CCDC88A, HDAC2, HSDL2, PTRHD1, SPART, AIF1L, ACTN4, UQCRC2, TRNT1, GLS, ACYP2, EIF2S3, ARPC3, DLG3, SNRPA1, C1QTNF6, GSPT1, GIPC1, CASP3, ARIH1, NFU1, DSTN, RMDN1, SPTAN1, CRACD, SH3BGRL3, HPCAL1, PNMA1, PRPF31, PKIA, ALDH7A1, CAPZA1, APRT, CDC42EP4, TLN2, FABP7, PPCS, AP2B1, RANBP9, MSI2, ANKHD1, SYNE1, PPP6C, MAPK8, CD36, HEXB, MRPL58, RPS10, GMPPB, AGPS, C4B, TMEM97, COG6, STK32C, NECAP1, DUT, ARF4, ZNF207, GOSR2, SNRPN, DNAJB2, ATP6V1B2, RHEB, PYM1, GNB2, ARG2, MARCKSL1, MAVS, MYH10, ANXA6, RAC3, GNB4, BTF3L4, SEPTIN7, EIF1B, SNRPG, NASP, MRPS7, EHBP1, RPL21, XXYLT1, LIN7A, CLU, COMMD3, IDH1, RABGAP1, ACADVL, SON, HDHD3, PLIN3, GLO1, PEA15, INTS5, PRDX1, FDPS, PCIF1, PAAF1, FKBP2, MRPL45, DFFA, EIF2A, GSPT2, PRKCE, ACIN1, ACAA1, PGM2, TBCE, RARS1, EEF1D, EMC7, RPN2, HSPA4L, HADHB, CARS2, PEX19, UGP2, TALDO1, HMOX2, OSTC, DNAJC6, ECPAS, MRPS25, MCAT, TRAPPC4, VASP, PLEC, DKC1, ANXA7, STON1, DYNLL1, ERCC1, RPRD1B, VCL, ACBD7, METTL3, CLIC1, OAT, NIPSNAP3A, HADHA, GNS, TUBB6, ZDHHC3, ELMO1, CMAS, OGA, UBAP2L, DCTN4, PTEN, DENND10, STAU2, CDK5RAP3, ATG3, CAP1, RETREG3, FHL2, SQSTM1, RPS15, PSMB2, PPA1, RNPS1, YTHDF1, RAB12, SCRIB, MEST, IDE, RPL7, NOP56, GPAA1, CAMK2A, BRF1, VPS16, TECPR2, HNRNPUL2, UBA1, CKAP4, STX7, SSR1, ARAF, SNX4, NUCB2, APEH, PTMA, PURB, ELP3, PLPBP, HEMK2, ACYP1, FXN, MSH2, TCERG1, GDPD2, PGAM5, CTNNB1, EIF4A1, SNX6, BZW2, EIF3B, SLC3A2, RBBP4, PPP1R7, ARL2, RAB39B, IPO7, DOCK3, GNL3, HSPBP1, RBM26, PAK3, ACOT7, CHMP4B, LAMA1, OCIAD1, PPP1R14C, NUDT16, LUC7L, CNN3, ANP32E, EIF4E2, RAB6B, EIF2B3, DCTN3, CAMK2B, PRP4K, CCDC50, FBXO21, NUDT2, GPS1, ACTB, SF3B1, CPT1A, PCM1, OSGEP, SEPTIN10, PPP1R12A, FDXR, HMGCL, ATP2B4, KPNA4, TKFC, MRPL9, UGDH, ACAD8, DPP3, PSMD8, FNTA, COL1A1, NUCLEOLIN, GCLC, VARS1, EIF6, POGLUT1, GSTA4, SORD, EPHX2, ADGRG1, NDUFB11, ERI3, HDGF, KIF5B, SNX9, MYO9B, LPP, CHID1, ACAA2, FKBP3, CERS2, TNPO3, CHKB, CMBL, CFAP20, MTREX, BUD31, SRPRA, UBR4, NID1, SNRPF, NTN1, RFX2, UFM1, AK5, DHRS11, EIF4H, ITPA, MRPL11, CORO1B, XPO7, MPI, HSBP1, AKR1C2, PPP3CA, RAP1B, SMARCAD1, SH3GL2, QTRT1, HSPH1, LACTB2, PSMD9, PCMT1, BRAF, RUFY1, PSPH, NAGK, DENR, PIR, YIF1B, PDE1C, BKGD, H1-0, DPP7, FAM50A, SMN2, RPL18A, EMC3, PIM1, TRAPPC11, MRPL13, ASMTL, ABI2, PLOD3, LIMA1, YKT6, TST, FARSB, OPTN, NUDT10, PPIH, PPM1A, ERH, SNX5, PICALM, CPNE1, CLPTM1L, CBR1, TXLNB, TOM1L2, FABP3, ARMCX1, NME7, RHOA, YBX3, PPP2R5D, SNW1, GRAMD1A, PRKACB, FMNL2, TRAPPC3, RCN2, SHOC2, TMOD3, TPI1, SH3BGRL2, SRP19, FOXK1, RBX1, PAFAH1B3, BPNT2, ISG15, TARS3, RSPH4A, ACP1, SEPTIN9, PRXL2B, GYG2, SRRT, SPTBN1, PIN4, PAPOLA, COPG1, GPRIN1, PRPSAP1, EWSR1, FASTKD4, ME2, MAGED4, EIF3D, CA2, SCOC, WLS, MAPRE3, MESD, GDAP1L1, SEC24D, LRRC59, CDC37, WDR35, NUP43, ACADS, EIPR1, KIFAP3, TPM2, AGL, DYNC1LI2, PDCD6IP, ACADSB, EXOC7, ERG28, FRMPD2, PLPPR3, TAGLN2, TIPRL, CDV3, PEX5, SEC11A, BSG, TP53I3, CDK6, PPAT, ARIH2, GMPS, HSPB8, HNRNPA1, HDHD2, CPNE3, ANK3, AIFM1, ACSS2, NUDT4, KYAT3, HMGA2, SPG7, DNM1L, RPL26, GNL1, UFSP2, PFKP, TES, CORO2B, CAMSAP3, CFAP36, TRIM36, TOM1, PLCD1, GCLM, BCCIP, GSTM3, CPOX, IARS2, RPS24, ZC3H7B, TPP1, SMG9, FBN1, WDR54, NAGLU, HGH1, HNRNPH1, RACK1, RBM12, ITGB1, TPD52L2, PSMB7, PPP2R5E, DHX15, FNDC3A, TMPO, WNK2, PDLIM5, SELENOI, NUDCD3, REEP1, SDF2L1, ATP5IF1, CYTH2, OARD1, MT-ATP6, RPE, MRPL44, COMMD8, GFUS, FKBP1A, DHRS7B, AKR1B1, SLC39A7, IDS, AGAP3, GNG12, CFDP1, MTHFD1L, MAP2K6, EGLN1, ATAD1, EIF4A2, TRUB1, GLOD4, UBE2R2, CAD, PAWR, TAGLN, EPPK1, HARS2, CBFB, MIPEP, NME4, ZC3HAV1, KGD4, H3-3B, WFS1, CLN5, KDELR1, EIF2S2, LAMP1, RBP1, DNAJA1, S100A6, UBL7, EML2, PSMA7, THRAP3, TKT, PRKAA1, BDH1, RBM15B, SMAD3, GNA13, TSN, FHIP2A, PSME1, ME1, ALDH16A1, RPS26, TXLNG, PRKCB, NDRG3, SEC23IP, CNRIP1, C11orf98, LRFN3, MRPL21, COMT, VPS28, USP39, PDK1, ATP5F1A, DYNC1I2, RPL9, PCID2, P3H1, FN3K, BCL2L13, CALU, SLC30A9, SNRNP70, IGF2BP1, AKR1D1, ATP5PB, VPS52, NEK9, SRC, GRHPR, PRKCA, NSUN2, FIS1, UBE2H, A2M, MPST, NMT1, GRPEL1, ITPKB, ESD, SLC25A6, MCM5, RPL6, SEPTIN8, HSPA2, TWF2, UBXN4, EIF3A, PALLD, WRNIP1, PLCXD3, GTPBP1, MTFR1L, ACO1, TPM1, BCKDHB, HPF1, HDAC4, DHX36, POFUT4, MTMR9, LUC7L2, NIT2, CNTNAP1, CHD4, YWHAQ, POGLUT3, TXNL1, TFG, ETFA, RPL27A, COQ9, NUDCD2, RAPH1, PRCP, RELA, CNTFR, KPNA6, LGALS3BP, TGM2, SLC44A2, WDR5, NDRG2, PIGT, PLXDC2, PPFIA3, SNF8, TUBB4A, ARVCF, SURF2, APP, RANBP2, RTL8C, NDUFA2, STAT3, NCALD, PRXL2A, HSP90AB1, MOCS3, HID1, VCAN, TMED1, ACTN1, PRKCI, BABAM2, ZNF622, GALT, ECI1, DNPEP, GTF2F2, PPT1, MEIS2, GAMT, GUSB, ATP6V1C1, GOLM2, LRATD2, NDUFAB1, NES, GSTT1, PTS, RNASEH2C, MRPL2, PRKAR2A, DDX42, L3HYPDH, HMCES, BRSK1, ATP13A1, MGMT, UPF1, DNAJC10, EEF1B2, CTTN, CYBC1, RPS13, STIP1, HMGB2, PTRH2, PSMD12, UBLCP1, TMEM41B, ARL8A, SLC16A3, MTCL3, IGF2BP3, SLK, PPIL3, PRKACA, ELP2, ENSA, EIF3I, PTMS, CALD1, AAGAB, PNKP, AHSA1, GTF3C5, TRMT112, MTX2, USP8, NAE1, FHL1, NDUFC2, FUCA1, RPL24, MRPS2, P3H4, VPS35, POLR2B, S100A9, PAF1, SLC2A1, TM7SF2, USP7, CRAT, YIPF3, BLVRB, UCHL3, EPRS1, PRMT2, ANXA13, AK1, ARPC5L, S100B, ASRGL1, NELFB, ARF5, RSU1, NIBAN2, ABRAXAS2, HMGB3, CYFIP1, ALDOA, RPS21, MRI1, MRPL46, MYG1, CPT2, MRPL48, RPTOR, DAG1, STAM2, VDAC1, ACOT13, CETN2, EZR, WDFY1, DRG1, HMGN4, NME1, NRGN, NUDT5, RPL32, CFL1, HDDC2, TBC1D17, REEP5, PUF60, CLTB, MOB1A, SAE1, OSTF1, SORBS2, GMPR2, GRB2, SEZ6L2, TTYH1, ALDH18A1, ADPGK, LEO1, ELMOD2, SNRNP40, C1orf52, OPA1, RPL29, KIDINS220, NIPSNAP1, ERLIN1, LARS1, SH3GLB2, MRPL49, STK24, EPB41, LRRC20, PPP2R2A, COL18A1, CAND2, TMEM106B, SSB, VPS26A, CUL4B, LZIC, SLC25A22, PELP1, MLLT11, NECAP2, HS2ST1, WASL, RELCH, RAP2C, CALM3, P3H2, EPDR1, CDC73, RPL23A, AKAP12, VGF, NARS1, TMEM70, CSTB, RPL3, PSME2, PSMA5, UBXN1, CYP51A1, PSMD13, MAGT1, PIP4K2B, NUDC, SEC31A, RFC5, MACF1, SF3B2, CHTOP, KYAT1, LRSAM1, TIMM8A, SPARC, HSD17B7, AP2S1, PPFIA2, DPYSL3, LHPP, WBP2, ARSA, AASDHPPT, H2AC6, EIF4B, MIF, LAGE3, GLRX3, CHCHD2, CAPZA2, PITPNB, RPA2, RAD23A, PAPSS1, TRIP12, RPS8, PLOD1, CAMSAP2, CAPRIN1, NAA10, ELOC, TCAF1, C12orf57, LAS1L, SCO1, CCDC9, PGAM1, BLMH, CHMP5, PRPH, CSRP1, PPP2R1A, SRRM1, RALGAPA1, HK2, GSN, TBCC, RPS2, TCP1, EPN1, OSBPL1A, MRPL39, CAST, DCTN1, MACROD1, SOD1, SYNGR1, GART, NUDT11, S100A8, USP19, LRPPRC, G6PD, FARSA, QARS1, HNRNPA2B1, EIF3J, APIP, PPP1R11, SNRPA, GIT1, NAGA, DR1, RNPEP, PDCD5, EIF4EBP1, PGPEP1, GSTM2, SUOX, MRPL19, FABP5, SERBP1, SNX7, EEF2, OSBPL9, TELO2, PTGES2, LARS2, CORO1C, LMNB1, LMAN1, POFUT2, P4HA2, HPRT1, IMPDH2, PSMC6, SCD5, MAN2B1, PCCB, BLVRA, YAP1, YARS2, CCDC6, CNIH4, PSMF1, RBM39, ZC3H15, PDE4DIP, RPS15A, CTSC, AMPD2, HSD17B4, OXNAD1, CD63, BCAP31, RCN1, CRABP1, TIGAR, LMNA, PGAP1, BCL10, CTSA, ACTG1, JPT1, PEX11B, SYN2, MRPS14, CNDP2, MRPL41, IFT140, RBMX, TARBP2, USP11, DHX38, MYDGF, THY1, PHB1, HSPA14, SRSF4, TSNAX, NIT1, PLOD2, UBE2G1, ALDOC, PDHB, LAP3, H1-5, EIF4G1, PDE12, ATXN10, CRB2, PAICS, CRK, NAA30, LDAH, IARS1, HACD3, RABL2B, BPNT1, KIF1A, DCTD, PRKAG1, CAPNS1, GALK1, REEP2, MPP2, NLGN4Y, ARMCX3, HMGN3, CCT6B, PTGES3, KCTD5, LARP7, AHCY, RPS3, RRM1, MRPL18, YWHAB, HOOK2, IQCB1, TMSB4X, PTK2, VANGL2, PQBP1, PPP3CB, RAB22A, B3GAT3, PREP, POR, ECHS1, RPS6KA3, PI4K2A, MSTO1, ADD3, MON2, PCNP, SEC13, CNOT9, FASN, MT-ND1, STAMBP, CKB, SF3A2, AK4, ERP44, S100A10, CCDC124, PPP4R2, IPO13, HERC4, MATR3, FBL, PMPCB, SF3A3, DDC, PFN1, ICMT, PALM2AKAP2, S100A13, CRTAP, S100A11, BANF1, CAB39L, CD59, VPS50, VPS33A, PPP4R3A, AHNAK, PARVA, IST1, PDE6D, RAB11FIP1, BAX, PRPSAP2, SGIP1, SUMF2, TXN2, TP53RK, EIF5A, LIMCH1, RPS29, GUK1, CLCN6, WDR19, VPS29, COX17, RBBP9, CST3, USP47, RPL14, GET3, CHP1, PTGR1, PGRMC2, LAMA4, SART3, MRPL37, CAPN2, MARCKS, DDX21, OSBPL2, GDPD1, ANKRD50, SNCA, DPH5, MRPL23, BCAS2, ALDH1L2, SRGAP2, ANXA4, H1-10, GSK3B, SOAT1, KIF5C, ETFB, BRCC3, PSMB6, YWHAZ, DNAAF5, MARK1, KDM3B, SERPINH1, DNAJB6, RABL3, PGM1, AASS, SRPRB, PPP4C, DDT, MYO1B, FLNC, NDUFS6, CNOT3, QPRT, RPL19, EIF1AX, CLTCL1, TTLL12, GLIPR2, SKIC3, PDCD10, SF1, MPC2, ARRB2, PAXX, MCFD2, ARL6IP4, UBE2N, DDX20, CASP6, CASP7, PLEKHA5, PGP, LBR, TXNRD1, GPD2, ADO, NUMA1, MRE11, ADPRS, ANP32A, COL6A1, ENOPH1, LYPLA2, PSMC2, FGFBP3, B4GAT1, ATE1, PLCB1, MMS19, ETHE1, ALDH1A2, AFDN, TXNDC12, CAMK2D, SUCLG2, PCP4, TMLHE, STRBP, PTGR3, NAXD, EDF1, MCTS1, SEC24A, CALB1, FDFT1, RPS12, C8orf82, ELOB, GMFB, MAP2, SEC62, MAPKAPK2, ZFP36L2, CNN2, UBE3A, CPPED1, GJA1, APEX1, SNU13, CD44, RPLP2, CTNNA1, PODXL, ACTR3, PEBP1, PABPC4, PHKB, CHLSN, UBXN7, SRI, IGF2R, FEN1, SUPT5H, PDIA5, MPDU1, RABGGTA, HEATR5A, HNRNPAB, MRPL20, MCM6, SLC7A5, RPS19, JMJD7, RAB23, TMEM11, PRPF38B, ANKS1A, PARK7, SEPHS1, MRPS30, DNAJB1, MRPL27, RPLP0, RPS20, RMND1, RABGGTB, FGF1, ABCB6, RAD23B, ARHGEF2, FLYWCH2, ADD2, HLA-B, ST13, TMOD1, ATXN2, LGALSL, FN3KRP, MAN2B2, RAE1, FLNA, LAMB2, VPS4B, CD200, DRAP1, SLC25A46, SGTA, EIF1, CD276, EIF3K, LDHA, HDDC3, XPR1, HEBP1, FRG1, ABHD14B, CCT7, TSR1, PPM1F, DBR1, HECTD4, DPY30, HNRNPU, RPL13, SDHA, SNCG, PSMD1, CBR4, LPCAT3, SNRPD2, TFCP2, GSTK1, EVL, SLC12A2, LAMTOR4, EHD3, SURF4, SULT4A1, STRIP1, IVD, HECTD1, EEF1E1, NNMT, MRPS26, BASP1, TSG101, DNAJC11, LAMB1, PGK1, NCS1, PIK3C2B, HSPD1, TIMM10, SYNM, UBA6, CYRIB, SRRM2, CYFIP2, MTX1, MSMO1, CCZ1B, KHSRP, SNRPD3, HNRNPA3, SCP2, RPL36A, ANXA5, MAPRE1, MSH6, DDRGK1, INPP1, DDX39B, ARPC5, GABARAPL2, PSIP1, MRPS17, GHITM, PRMT9, SF3B3, PSMD14, ACTR1A, RANBP3, FAM162A, NCK2, EIF5, CDK11B, LAMTOR2, AKR7A2, NME3, RPL12, ERO1A, GGCT, TTC9C, BCAT1, ARHGEF7, MSI1, POLR2E, RPL10, CDS2, VAPA, DMAC2L, TMED10, ATP2C1, TOMM20, KHDRBS3, CARHSP1, RAB3C, CCDC32, ENDOD1, ARHGAP1, DNPH1, MTOR, SORT1, AAMDC, RUSF1, DAP3, PRPS2, BAG2, AP3B2, PFDN4, RAB8B, NANS, MRPS27, RDX, ANXA1, CEP41, TPP2, SORBS1, SRSF10, CSDE1, GAP43, SKP1, SENP8, GCN1, RAB21, MRPS21, COG2, NXF1, H6PD, CCS, UBQLN1, MZT2B, CD99L2, ACTR1B, CPD, HADH, KCTD16, CLIP2, SDSL, ACOT9, GOLGA3, MEPCE, ARPC4, QDPR, PLS3, C1QTNF5, NHLRC2, TUBA1A, GPC4, RPSA, PRDX3, PDLIM4, PPP2R5B, MID1, GLB1, AP1B1, RFC2, PRRC1, CUL5, FAM120A, ACAD11, ARHGAP12, DYNC2LI1, MYL1, LIG3, DNAJA2, P4HA1, CPSF6, YWHAG, ACBD5, TIMM9, ALDH1B1, MYL6, PHPT1, NAP1L1, ATP9A, FLII, NDUFAF1, BOLA2, SMARCA4, ILF3, TAOK1, ALDH4A1, PPP2CB, IRF2BP2, STMN2, TPR, CFL2, ATP6V1G2, RER1, ACTR2, DTD1, IGF2BP2, RAB5C, TAF15, LMO7, LSM12, CHERP, LSM14A, IP6K1, BLOC1S2, PDPK1, PYCR1, PLAA, CAMLG, PRDX2, KATNB1, AP1G2, PLXNA1, PDLIM1, TMEM245, RRAGD, CCDC43, TRMT11, FKBP15, TAGLN3, GNAZ, PFDN6, CERT1, GFPT1, SCD, GCDH, CAPZB, VCP, RNF20, NUDT9, CTPS1, ACTL6A, DTYMK, HTATSF1, TNC, BRIX1, NIPSNAP2, TARS1, FSTL1, CTIF, LSM1, ZCCHC3, OTUD6B, SCRN2, LY6H, PBXIP1, DBNL, RPL5, TBCB, DBI, ENO1, ABCF1, PROCR, ILKAP, PRPS1, APMAP, NDUFB1, YIF1A, RRM2B, IPO5, SERPINB9, ABI1, DCXR, KHDRBS1, CBX3, PRMT5, LRRC47, SLC25A24, CYB5R1, ETFDH, PFN2, RPAP1, SEC61A1, RBM3, SHH, NUDT16L1, RPL13A, NAMPT, PBLD, PPME1, UBE4B, H2BK1, CFI, CRBN, SRSF9, CAPN1, TBCA, ATP5ME, SESTD1, TUBB, DOCK1, ATP1A2, IAH1, PKM, SMS, CELF2, RPL28, MRTO4, FKBP4, BDH2, SUMO2, MYH9, RPL7L1, MCCC1, NMT2, APOD, RPS25, GTPBP4, CLPB, ARHGAP17, IPO9, DHCR24, SUMO1, SARS1, PA2G4, CPVL, AIMP1, CMPK1, CTBP1, SMAD2, H3C15, SBF2, PANK4, COLEC12, TM9SF2, ELP1, HNRNPUL1, PITPNC1, PSMD7, NCSTN, ILK, STMN1, MRPS31, MAP2K2, PSMG1, ADI1, CELF4, STX5, NOL11, MTR, ARL10, YES1, UBE2L6, LDB1, PIP4K2C, PIGK, TRIM67, UBE2I, GATD3, TMEM109, PPP1CA, PSPC1, FBXO2, TWF1, ROCK2, SDHC, HK1, HIBCH, CTPS2, SMC1A, MFN2, AMPH, GDA, LGALS1, PREPL, BBOX1, TCEAL3, TSC22D1, CUL4A, WDR1, WASF1, TXNDC5, TECR, UNC119B, DCK, VBP1, CCT2, FTO, MRPL53, OXA1L, HOXB5, SAMHD1, EPB41L5, NPTX2, TXN, CLTA, MT-ND4, LSAMP, PSMB3, ATIC, TOM1L1, PARP9, CD99, SET, MROH1, CPNE2, MTA1, ALG5, RUFY3, CSRP2, MANBA, ENPP4, WDR44, B2M, PFDN5, PTBP2, DTX3, SYN3, KATNAL1, RPL15, ENO2, UBE2M, C4A, THYN1, MMAB, SYMPK, MYL6B, SGSH, FBXW9, PRKCSH, ARPP19, GSS, RAP2B, TF, APOL2, RNH1, NDUFV1, GPD1, WBP11, AK2, ADRM1, ARPC1A, GOLGB1, HSPG2, TMEM231, HNRNPH3, CRYL1, SUGCT, METTL16, FLAD1, LTA4H, RPAP3, TOMM34, UBA2, IMPA1, LASP1, VIM, OS9, SH3GLB1, ASAH1, RHOB, NELFCD, SPA17, DARS1, NIF3L1, SMAP1, SIRT5, GANAB, FLOT1, EIF5B, PFDN1, STT3A, TTYH3, MPDZ, MAPK12, ABRACL, PPP5C, CSNK1A1, SEPTIN2, CIAO3, HSPB1, SNCB, AGFG1, NENF, SUB1, ATXN2L, TBC1D15, POLR2C, SKIC2, LAMA5, UCHL1, ITGAV, CLMN, MTAP, STRN, RPA3, PSMA4, PCYOX1L, F5, LANCL1, DBN1, IRF2BPL, KIF3B, BCAT2, HDGFL2, PNP, RPL35A, MRPS35, DICER1, RPL34, METAP1, DNAJA4, DYNC2H1, ATP1A1, LYPLAL1, PCNA, PSMD10, EDC3, MAT2B, PDE5A, AAK1, MRPS5, RHOT1, ERMP1, NPEPL1, PDLIM7, COPS4, GYS1, DHTKD1, RPS6, SYAP1, MSN, SSR4, PTPA, SPON1, AGPAT4, POLR2M, LDHB, HSPA4, TLN1, MVD, SCRN1, HINT1, DAZAP1, UQCRB, FUBP1, DIABLO, ATCAY, GAA, GCA, ATG12, MAP2K1, RABL6, PSMC1, EARS2, AP1M1, RAC1, DUSP12, MAP2K4, CRYZL1, MTMR2, PPP2R2D, MTMR1, ARFGEF3, ZFP36L1, FAHD2A, POLR2H, DDX41, ENAH, H1-3, PDCD4, MICAL1, SIRT2, STK4, NAA25, NMD3, C1QBP, EIF3M, ZYX, AGPAT1, PRDX4, MAIP1, UBE2Z, ARGLU1, PTGFRN, DNASE2, DPP9, FNTB, TEX10, CRMP1, MINPP1, CLUH, POFUT1, VAPB, KIFBP, CTBP2, PURA, HDAC6, RAD21, AAR2, RAN, CZIB, ARPC1B, TMOD2, ANXA2, ALG1, NAP1L4, DDX24, ELAVL3, PYGB, SRP68, PUDP, TRAF6, PFAS, RPL27, FH, ANKRD13A, DENND5A, PRPF38A, NUBP1, SZRD1, ALAD, DNAJC7, TXLNA, UBR1, DUSP3, ACOX1, PDCD6, KIAA0513, GDE1, AGPAT5, TTC38, HECW2, UBQLN4, CRYZ, C3orf38, LLGL1, PALM, PSAT1, GPM6B, CAMK1, ISOC2, MAP7D1, NT5C, EFL1, UBE2D2, TM9SF3, PTPRK, GEMIN5, HNRNPK, UBE4A, COPS5, CLGN, NCBP2, GMPPA, ACTL6B, DHFR, PSMB5, HEXA, NELFA, NT5DC1, SMYD3, PDXK, RAB8A, GATD1, IWS1, GNAS, DTD2, ARHGDIA, LSM2, CTNND1, NDUFA13, TOP2B, PYGL, DLST, TNPO1, COXFA4, BRK1, CDC50A, ECH1, LSM3, PRPF40A, RIDA, GLUL, SERPINB1, LSM14B, MAN2C1, ELAC2, IQGAP1, NDN, AARS1, TPM4, RAB9A, DDB1, ADAP1, DCTPP1, TMSB15B, NUDT14, PYCR3, SUGP2, HNRNPH2, SHROOM2, RPL18, POLR1C, ARL6IP5, MDH1, SPIN1, SEC23A, ADISSP, JPT2, IGFBP5, GCHFR, MYO6, ZW10, HMBS, AGRN, EXOSC7, NHERF1, IPO8, PCBP1, PCSK1N, PGM3, SRSF2, PRRT2, CNTN1, CBX1, DARS2, CCN2, PPP1CC, MVP, PPM1L, RASA1, PNN, TSR2, FAHD1, GFM1, VAT1, FKBP10, SMC3, MCM3, MRTFB, IFI16, LSM5, ATP6V1H, NAXE, RPS27A, DCAF7, WARS1, BPGM, ADGRL3, PUM1, OLA1, TRA2B, PPM1G, EPB41L3, HEBP2, ACTC1, DNAJA3, MAGED1, GGPS1, NTMT1, GSR, SCG2, TSPO, EIF3G, PSMA6, LZTFL1, TRIP6, PLXNB2, AK3, UROD, HMGB1, HAGH, GSTO1, KIF5A, RBM25, SMARCA5, SLC27A4, TUBG1, STK38L, MIX23, MTPN, PACSIN2, SLC25A37, CRKL, DVL2, DIS3, TIMCC, ARHGEF10, POLR2I, RAP1GDS1, BAIAP2, EEF1G, U2AF2, TRMT5, DIP2B, STAT2, KIF21B, ATP6AP2, BAG3, CAB39, CAPS, STRN3, APLP2, SDF2, TXNRD2, DGUOK, C1orf122, DDX19A, LXN, SRSF7, HSPA9, ARPC2, GPX8, KRT1, CNPY3, APPL1, MRPL28, TBC1D13, NDRG1, ACSF2, HNRNPL, RPS4X, USO1, FAF1, NAT14, XPNPEP1, PRPF4, NXN, SIRT3, CRABP2, GRIPAP1, HCCS, LMF2, EEF1A2, OGDH, TUBA1B, SOD2, FADS1, PLCG1, MYO1C, RHOC, RPS18, RABGEF1, EXOC3, L1CAM, LRP2, KPNA3, GSKIP, EML4, HTT, GDI2, PLRG1, ATG7, ACTR10, GFAP, MEA1, ADH5, PAFAH1B2, DDX17, TRIM21, MRPL14, AKR1A1, RPL11, SUCLG1, VPS36, RCC2, TPD52, AHCYL1, TOMM6, FARP1, DCPS, DERA, CLPP, PIN1, CHN1, ATL2, SBF1, UBFD1, SPPL2A, PRDX6, HSPA1B, ERGIC1, MT-CO3, CBR3, HARS1, PRKAB1, PDS5B, HIBADH, CHL1, EPB41L2, RABIF, DTNA, CACYBP, ANXA11, PDLIM3, CDK9, GSTT2B, SQLE, STT3B, ARL2BP, EIF4E, KBTBD4, COX6B1, PNPO, FKBP9, CLIC4, TPPP, RAB35, COASY, GNE, PPP1R9B, PALD1, EEA1, EIF2B1, NELFE, STRN4, FERMT2, PSMA3, LSM6, GLRX, METTL26, EIF3C, RRBP1, POLDIP2, SEC24C, NOP58, NUDCD1, WDR82, UBASH3B, DPYD, SFN, DDAH1, ABCF3, ADK, SHMT2, PSMD5, ACOX3, RFC1, PSMC5, FXR1, ADSL, CYB5A, SLC75A1, UBA3, PGM2L1, YWHAE, CALB2, CRELD2, GSTCD, SNRPD1, RFK, TPBG, ABHD12, NRBP1, CHMP2B, DCTN2, PMPCA, SPATS2L, CCDC25, MAP4, KARS1, NUDT3, AP2M1, VPS18, DIP2C, TBL1XR1, RANBP1, GALE, CAMSAP1, PACS2, TPT1, TMCO1, TMA16, PRDX5, NPTN, NOL9, AKAP13, MLEC, TMED8, PSMA1, WDR13, CNOT12, GNPDA1, PDP1, VWA5A, COX5A, POLDIP3, CAMKV, MRPL40, CHORDC1, EIF3E, PPP2CA, DNAJC14, ARFIP1, EBP, STOML2, PRKAR1A, EIF2B5, GOPC, COPS3, RANGAP1, IQSEC1, TXNDC17, RPL37A, GBE1, TARS2, CHKA, RBM17, RECQL, SDHD, MBLAC1, CBL, RPL31, COMMD9, CFAP298, RBM4, SND1, PDHA1, ERAP1, LAMC1, CLIP1, ZMYND10, CNPY4, VSTM2L, JAGN1, PPA2, NUTF2, UBE2L3, RPLP1, ABHD14A, RPL4, GTF3C2, SRSF3, LMCD1, PABPC1, USP14, ATP6V1E1, VAT1L, CDC42, DPY19L1, RAB6A, IRF2BP1, RPS6KA5, DIS3L2, MEAK7, GNAI2, SEC22B, EIF2AK4, ASAP1, NAP1L5, GSTP1, RASSF2, DNM3, SIAE, FRMD4A, GEMIN4, RHOT2, GORASP2, CTSB, NAPB, SDF4, DDX5, TMX2, KRT9, TRIM28, PTBP1, CLINT1, EHD4, PPP1R8, NAA50, DNAJC13, RAB4A, PABPN1, ARFGAP2, NACAD, PEX14
